Paper: PMC13528935 (part 1 of 2)
Source: Rummagene, which extracts columns of genes from supplementary tables. Genes are given as human symbols even where the study used another organism, and not in the table's order.

Column: jci-136-178862-s196.xlsx-RIF_VS_FER-PG_Genes
Genes (933): AAGAB, AASS, AATF, ABCA10, ABCB11, ABCC1, ABCF3, ABHD18, ABO, ACAA2, ACACA, ACE, ACOX2, ACRBP, ACSS1, ACTA2, ACTR5, ADAM17, ADAM7, ADAMTS5, ADCY10, ADGRG2, ADNP, ADORA3, AGER, AGK, AGO4, AGTPBP1, AHRR, AIRE, ALAS2, ALDH18A1, ALK, ALMS1, ALPG, AMER2, AMOTL2, ANKDD1A, ANKHD1, ANKIB1, ANKMY1, ANKRD11, ANKRD24, ANXA11, ANXA2, ANXA5, AP2A1, AP3B2, AP3D1, APC, APC2, APLP2, APOLD1, AQP12B, ARHGAP40, ARHGAP6, ARHGEF12, ARHGEF7, ARID1A, ARID5B, ARMC9, ARMCX6, ASB3, ASCC3, ASH1L, ASH2L, ASIC1, ASPM, ATAD3A, ATG7, ATP13A1, ATP1A3, ATP2B4, ATP8A2, ATR, AURKAIP1, AXIN2, B4GALNT2, BAG6, BCORL1, BGN, BMP1, BMP3, BMP8A, BMPR1A, BMX, BTBD9, BTN2A2, BUD13, BZW2, C10orf90, C12orf42, C15orf40, C16orf89, C17orf75, C22orf31, C2orf72, C4A, C4orf50, C5orf52, C8B, C8orf58, C9orf40, CA4, CACHD1, CACNA1B, CACNA1F, CACNA1I, CACNB1, CACNB4, CACNG2, CAMKMT, CAMSAP3, CAPN7, CARD10, CARD9, CARS1, CBX6, CCDC110, CCDC146, CCDC27, CCDC30, CCDC92B, CCDC93, CCL21, CCL23, CCN4, CCND2, CCNI, CCNL2, CCT6B, CD84, CDADC1, CDC6, CDH1, CDK15, CELSR1, CELSR3, CENPC, CEP162, CEP170B, CEP350, CFAP100, CFAP161, CFAP263, CFAP52, CFAP65, CFB, CGN, CHAF1B, CHD5, CHD9, CHKB, CHN1, CHPF, CHRD, CHTF18, CIC, CILP, CLIC1, CLINT1, CLIP1, CLUL1, CMTM6, CNGA3, CNOT1, CNOT3, CNPY2, COL12A1, COL1A1, COL20A1, COL4A2, COL4A3, COL6A3, COL8A2, COPG2, COTL1, COX7A2, CPD, CPLX2, CPSF1, CPT2, CRACD, CRACR2A, CRAMP1, CREB3, CRIP1, CRYBA2, CRYBG2, CRYGA, CRYZL1, CSTF3, CUBN, CUL9, CUTA, CYFIP1, CYFIP2, CYP4F2, DAAM1, DARS2, DCAF12L2, DCHS2, DCTN1, DDI1, DDIAS, DDX43, DDX5, DDX50, DEDD2, DEFA5, DENND4A, DES, DHX15, DHX37, DHX57, DIAPH3, DIP2B, DIRAS2, DIS3, DLG3, DLGAP3, DLL3, DNAAF8, DNAH11, DNAH12, DNAH14, DNAH5, DNAH6, DNAH8, DNAJB2, DNAJC27, DNAL4, DND1, DOCK7, DQX1, DROSHA, DSC1, DSG2, DSP, DUOXA1, DUSP4, DUT, DYNC1H1, DYNC2H1, DYNC2LI1, DYSF, ECPAS, EDNRB, EFCAB12, EGFLAM, EHMT1, EIF4E1B, EIF4G1, EIF4H, ELL2, ELP1, ELP2, EMC2, EMILIN2, EMILIN3, EOGT, EPHA1, EPHX1, EPX, ERAP2, ERBIN, ERCC3, ERCC6, ERCC6L, ERI1, ERICH5, ESYT1, EWSR1, EXD1, EXOSC3, EZHIP, F13B, FABP4, FABP5, FAM120A, FAM120C, FAM181B, FAM193A, FAM222A, FAM234A, FAM32A, FAM78B, FANCG, FBN3, FBXO41, FBXW11, FCHO1, FCHO2, FEM1C, FERMT2, FGD6, FGF2, FHAD1, FKBP6, FLNB, FLNC, FMR1, FNDC1, FNDC10, FOLH1, FRK, FRMPD3, FRRS1, FST, FTHL17, FZD4, G3BP1, G3BP2, G6PD, GAA, GADD45G, GADL1, GAL3ST3, GARIN5A, GAS2L1, GCC1, GEMIN4, GEMIN5, GFI1, GFM1, GFPT1, GIPC1, GJE1, GLI3, GNB2, GNPAT, GORAB, GORASP2, GPHB5, GPR19, GPT, GREB1L, GRIK5, GRIN2B, GRIN2C, GRIN2D, GRK7, GRN, GRP, GSTO1, GSTZ1, HACL2, HAP1, HAPLN2, HARS1, HEATR5B, HECTD3, HECW2, HIF1AN, HK1, HLA-C, HMCN1, HMX1, HNRNPH1, HNRNPM, HNRNPUL1, HNRNPUL2, HSP90B1, HSPD1, HUWE1, HYDIN, ICAM1, IDH3A, IFI16, IFI44, IGFL3, IGSF3, IKBKB, IKZF5, IL16, IL21, IL6ST, IMMT, IMPA1, INO80E, INTS13, IPPK, IQGAP3, IRF2BP2, ISL1, ISL2, ISLR2, ISY1, ITFG2, ITGA1, ITGB3BP, ITGB4, ITGB8, ITPR1, ITPR3, KANK1, KASH5, KAT6B, KATNB1, KCNH4, KCNJ16, KCNK16, KCNN2, KCTD3, KEL, KHNYN, KIAA0930, KIAA1210, KIAA1549, KIAA1671, KIF21A, KIF24, KIF5B, KIFC2, KIR2DL4, KL, KLHL22, KLKB1, KPTN, KRT18, KRT38, KRT73, KRTAP13-4, KTN1, LAMA3, LAMB1, LAMB2, LARGE1, LASP1, LCN12, LENG9, LHCGR, LIAS, LIG1, LMF2, LMNB2, LMOD3, LMTK3, LPAR4, LRP1, LRRC39, LRRC7, LRRC75A, LUC7L2, LUZP1, LYST, M1AP, MACF1, MADD, MAG, MAGEE2, MAN2A1, MAP2K6, MAP3K6, MAP7, MAPK10, MARK4, MBD2, MBLAC2, MCM2, MCM5, MCM7, MCPH1, MECOM, MED12, MED24, METTL8, MFHAS1, MFSD12, MIB1, MIDEAS, MINDY3, MIPEP, MLH3, MLIP, MLXIPL, MMP1, MMP21, MOGS, MON2, MPP1, MRC2, MRPL1, MRPL2, MRPL48, MRPL57, MRPS18A, MRPS9, MSH6, MTAP, MTBP, MTCL3, MTERF1, MTR, MTREX, MUS81, MX2, MXRA5, MYBPC3, MYC, MYF5, MYH10, MYH7B, MYH9, MYO15A, MYO15B, MYO18A, MYO18B, MYOC, MYRFL, NAA16, NACA2, NAGS, NASP, NAT10, NBAS, NBR1, NCKIPSD, NDOR1, NDRG2, NDRG4, NDUFA10, NDUFB8, NDUFS2, NEB, NEBL, NECAB2, NECAP2, NEK10, NEK9, NFKBIZ, NIBAN2, NICN1, NID1, NISCH, NKX2-5, NLN, NLRC5, NLRP11, NMNAT3, NONO, NOTCH3, NPAS2, NPPC, NR2E3, NR3C1, NR4A1, NR4A3, NRAP, NRROS, NSA2, NSMCE1, NSUN6, NUAK1, NUMA1, NUP205, NXNL1, NYNRIN, OBSCN, OLFM1, OPA1, OR10AC1, OR1L6, OR2AT4, OR8H1, OSGEP, OTUD1, P4HA2, PACC1, PAF1, PARK7, PATE3, PAX5, PBRM1, PBX4, PCDHA7, PCDHB15, PCDHB16, PCDHB6, PCDHGC5, PCSK7, PDE4DIP, PDHA2, PDIA5, PDLIM7, PDZD2, PEF1, PER3, PERM1, PGRMC2, PHF14, PHF21A, PHLDB1, PHOSPHO1, PHTF1, PHTF2, PIGA, PIGK, PITPNM2, PITRM1, PIWIL1, PKD1L2, PKDREJ, PKN2, PKN3, PLA2G6, PLCG2, PLCH1, PLEKHG2, PLEKHJ1, PLIN2, PLXNB2, PMPCB, PNN, PNO1, PNP, PNRC1, POLE3, POLQ, POP1, PPM1A, PPP1R12A, PPP1R15B, PPP3CB, PPP4R1, PRAMEF22, PRDM5, PRG4, PRKAA1, PRKCSH, PROSER2, PRPF8, PRPH, PRRC2C, PSAT1, PSMA1, PSMB9, PSMC3IP, PSMD3, PSPC1, PTCD2, PTGDR2, PTGFRN, PTGR2, PTPN13, PTPRF, PURA, PUS1, PYCR2, PYGM, RAB11FIP2, RAB11FIP5, RAB4B, RAB7A, RAB8B, RABL6, RAD23A, RAD51, RAD51B, RALGAPA1, RALGAPB, RAP1B, RAPGEF3, RARRES1, RASGRF2, RBBP5, RBKS, RBM28, RBM33, REPS1, REXO1, RFC1, RFX4, RIMS2, RIN1, RING1, RIPK3, RIPOR1, RIT1, RNF112, RNF13, RNF180, RNF20, RNF213, RNF223, RNMT, ROCK1, RP1L1, RPA1, RPAP2, RPRD2, RPS20, RRBP1, RRP1, RS1, RTN4RL2, RUNX1, RYR1, RYR2, S100A11, SACM1L, SAFB, SATL1, SAXO2, SBSN, SCARB2, SCRIB, SDCCAG8, SDHA, SEC23B, SEC24D, SEC31A, SECISBP2L, SEH1L, SELENOS, SEMA3E, SEPSECS, SEPTIN11, SEPTIN7, SEPTIN9, SERPING1, SERPINH1, SESTD1, SETD6, SGCA, SH2D3A, SH3BGRL3, SH3D19, SHANK1, SHB, SHC1, SIK2, SLC12A6, SLC17A6, SLC18A3, SLC25A43, SLC25A6, SLC2A2, SLC30A9, SLC38A2, SLC47A1, SLC4A2, SLCO4C1, SLFN13, SMAP2, SMARCAL1, SMG6, SMG8, SMYD4, SNRPB, SNRPN, SNX1, SOCS7, SON, SOST, SOWAHA, SP140L, SPATA18, SPATS2, SPINK5, SPIRE1, SPOUT1, SPTBN1, SRPK2, SRRM1, SRSF9, ST6GALNAC1, STK3, STK32C, STK33, STRADA, STRN3, STUB1, STXBP5L, SVEP1, SVIL, SYCE1, SYDE1, SYTL5, TAAR1, TAB3, TACR2, TAF15, TAF5L, TAF9, TAF9B, TAGLN, TANC1, TBC1D15, TBC1D2B, TBC1D30, TBC1D32, TBCC, TBK1, TBR1, TBX18, TELO2, TENT4B, TET1, TEX14, TEX30, TFAP2D, TGM6, TH, THAP12, THAP4, THAP7, TJP1, TLN2, TMED7, TMEM131L, TMEM135, TMEM192, TMEM200A, TMEM67, TMEM69, TMEM79, TMEM94, TMUB1, TNFAIP1, TNFRSF11B, TNFRSF25, TNIK, TNS2, TNXB, TOE1, TOLLIP, TOP2A, TOPORS, TPM2, TRAPPC12, TRIM37, TRIM58, TRIM59, TRMO, TROAP, TRPM7, TRPV4, TSSK1B, TTBK1, TTC34, TTN, TTPA, TTYH3, TXNDC2, U2SURP, UBAP2, UBE2V2, UBE3A, UBR1, UBR2, UGGT2, UGT1A10, UGT2B10, UHRF1, UNC13A, UNC13C, UNC5A, UNC79, UNCX, UQCRC1, USH1C, USP25, USP37, USP4, USP40, USP53, UTP18, UTP4, UTY, VARS2, VBP1, VCAN, VPS26A, VPS37D, VWA5B2, WASF3, WNK3, WWC3, XAB2, XDH, XIRP1, XYLT1, YLPM1, ZBTB21, ZC3H18, ZC3H3, ZC3H8, ZC3HC1, ZCCHC7, ZCCHC8, ZCWPW1, ZFP92, ZFYVE28, ZIM3, ZMYM4, ZMYM6, ZNF189, ZNF20, ZNF24, ZNF248, ZNF25, ZNF263, ZNF282, ZNF286A, ZNF318, ZNF324B, ZNF329, ZNF366, ZNF407, ZNF408, ZNF410, ZNF416, ZNF417, ZNF419, ZNF426, ZNF430, ZNF431, ZNF441, ZNF506, ZNF512B, ZNF518A, ZNF530, ZNF546, ZNF582, ZNF665, ZNF697, ZNF704, ZNF713, ZNF785, ZNF830, ZNF836, ZNF862

Column: jci-136-178862-s196.xlsx-Ad-shRNA_VS_Ad-shPRMT5-PG_Genes
Genes (1024): AAGAB, AASS, AATF, ABCA10, ABCB11, ABCC1, ABCF3, ABHD18, ABO, ACOT8, ACRBP, ACTA2, ACTL7B, ACTR5, ADAM17, ADAM7, ADAMTS12, ADAMTS16, ADAMTS5, ADCY2, ADGRD1, ADGRG2, ADGRL2, ADNP, ADORA3, ADRA1D, AFF1, AFM, AGBL2, AGER, AGK, AGO4, AGTPBP1, AHCTF1, AHNAK2, AHRR, AIRE, AK3, AKAP13, AKAP4, ALAS2, ALDH18A1, ALDH7A1, ALG2, ALK, ALMS1, ALPG, AMIGO1, AMOTL2, ANKHD1, ANKMY1, ANKRD11, ANKRD24, ANPEP, ANXA11, ANXA2, ANXA5, AOC1, AP1G1, AP3B2, APC, APC2, APOLD1, AQP12B, ARHGAP23, ARHGAP40, ARHGAP6, ARHGEF12, ARHGEF7, ARID1A, ARID5B, ARMCX6, ARPP21, ASB3, ASCC3, ASH1L, ASIC1, ASPM, ATAD3A, ATG7, ATP13A1, ATP1A3, ATP2B4, ATP8A2, ATR, ATRAID, AURKAIP1, AXIN2, B3GALT2, B4GALT4, BCL9, BCORL1, BDH1, BGN, BLOC1S3, BMP1, BMP3, BMP8A, BMPR1A, BMX, BRSK1, BTBD9, BTN2A2, BUD13, C10orf90, C12orf42, C12orf56, C15orf40, C16orf89, C17orf75, C22orf31, C2orf72, C4A, C5orf52, C8B, C8orf58, C9orf40, CA4, CACHD1, CACNA1A, CACNA1B, CACNA1F, CACNA1I, CACNB1, CACNB4, CACNG2, CAGE1, CAMKMT, CAMSAP3, CAPN7, CAPRIN2, CARD10, CARD6, CARD9, CBX6, CCDC110, CCDC136, CCDC191, CCDC27, CCDC30, CCDC74A, CCDC92B, CCDC93, CCL21, CCN4, CCND2, CCNI, CCT6B, CD84, CDH1, CDK15, CDKN1C, CELF6, CELSR1, CENPC, CENPE, CEP128, CEP162, CEP170B, CEP350, CFAP100, CFAP161, CFAP263, CFAP47, CFAP52, CFAP99, CFB, CFI, CHD5, CHD9, CHML, CHN1, CHPF, CHRD, CHRNA5, CHST8, CHTF18, CIC, CILP, CLIC1, CLIP1, CLK3, CMTM6, CNGA3, CNOT1, CNOT3, CNTN5, COL12A1, COL20A1, COL22A1, COL4A1, COL4A2, COL6A5, COLQ, COPG2, COTL1, CPA3, CPD, CPLX2, CPT2, CRACD, CREB3, CRIP1, CRYBG2, CRYGA, CSTF3, CUBN, CUTA, CWH43, CXorf58, CYFIP1, CYFIP2, CYTH2, CYTH3, DCAF12L2, DCHS2, DDIAS, DDX18, DDX5, DDX50, DEDD2, DEFA5, DEGS2, DENND4A, DES, DHRS2, DHX15, DHX57, DIAPH2, DIAPH3, DIP2B, DIRAS2, DLG3, DNAAF8, DNAH1, DNAH14, DNAH5, DNAH6, DNAH8, DNAJB9, DNAJC27, DNAL4, DND1, DQX1, DROSHA, DSC1, DSG2, DSP, DUOX1, DUOXA1, DUSP10, DUSP4, DUT, DYNC1H1, DYNC1LI2, DYNC2H1, DYNC2LI1, EBI3, ECPAS, EDARADD, EDNRB, EEA1, EFCAB12, EGFLAM, EHMT1, EIF4G3, EIF4H, ELL2, ELP1, ELP2, EMC2, EMILIN2, EMILIN3, EOGT, EPB41L4B, EPHA1, EPHA4, EPHX1, EPX, ERAP1, ERCC3, ERCC6, ERG, ERI1, ERICH3, ERICH5, ERLIN1, ESRRB, ESYT1, EWSR1, EXD1, EXOSC3, EZHIP, EZR, F13B, FABP4, FABP5, FAM120A, FAM120C, FAM169A, FAM177A1, FAM181B, FAM193A, FAM222A, FAM234A, FAM32A, FAM76A, FAM78B, FANCD2, FANCG, FAT2, FBXO34, FBXO41, FBXW11, FCAR, FCHO1, FCHO2, FCHSD1, FEM1C, FERMT2, FGD6, FHAD1, FKBP6, FLNB, FLNC, FNDC1, FOLH1, FRMPD3, FST, FUNDC2, FZD4, G3BP1, G3BP2, G6PD, GAA, GADD45G, GCH1, GEM, GEMIN4, GFI1, GFOD1, GFPT1, GIPC1, GJE1, GLS, GMPS, GNB2, GNG12, GNPAT, GNPDA1, GORAB, GORASP2, GPHB5, GPR156, GPR19, GPRC5B, GPT, GREB1L, GRIN2B, GRIN2C, GRK7, GRWD1, GSS, GSTO1, GSTZ1, GTF3C1, HACL2, HAP1, HAPLN2, HARS1, HDGFL3, HDLBP, HECW2, HEPACAM, HEXD, HIF1AN, HIPK3, HLA-C, HLA-DMB, HLA-DPB1, HMCN1, HNRNPH1, HNRNPUL1, HNRNPUL2, HOXD12, HPF1, HSD17B2, HSP90B1, HSPA12B, HSPD1, HSPG2, HTATIP2, HUWE1, IDH3A, IFI16, IGFL3, IGSF3, IKBKB, IKZF5, IL16, IL1RAPL2, IL20RB, IL6ST, IMMT, IMPA1, IMPA2, INA, INO80E, INTS13, INTS4, IPO4, IPO5, IPPK, IQGAP3, IQSEC2, IRF2BP2, ISL1, ISOC1, ISY1, ITGA1, ITGB3BP, ITGB4, ITGB8, ITPR1, ITPR2, ITPR3, KANK1, KASH5, KAT6B, KCNH4, KCTD20, KEL, KHNYN, KIAA1671, KIF21A, KIF5B, KIR2DL4, KLHL12, KLHL22, KLKB1, KPTN, KRT1, KRT18, KRT75, KRTAP13-4, KTN1, L3MBTL4, LAMA2, LAMA3, LAMA5, LAMB1, LAMB2, LARGE1, LASP1, LCOR, LENG9, LIAS, LIG1, LINGO3, LIX1L, LMF2, LMNB2, LMOD3, LPAR4, LRRC39, LRRC7, LRRC75A, LTBP3, LUC7L2, LUZP1, LYST, M6PR, MACF1, MADD, MAG, MAN2A1, MAN2B1, MAP2K6, MAP3K6, MAP7, MAPK10, MAST4, MBLAC2, MCL1, MCM2, MCM5, MCM7, MCM9, MCPH1, MECOM, MED12, MED24, MFHAS1, MGARP, MICA, MIDEAS, MINDY3, MIPEP, MLIP, MLXIPL, MMP1, MMP21, MOGS, MON2, MORF4L1, MPP1, MRC2, MRPL39, MRPL48, MRPL57, MRPS18A, MRPS9, MSH6, MST1, MTAP, MTBP, MTCL3, MTHFD1L, MUSK, MX2, MXRA5, MYC, MYF5, MYH15, MYH9, MYO15A, MYO15B, MYO18A, MYO18B, MYO9B, MYOC, MYRFL, MZT2B, NAB2, NACA2, NAGS, NASP, NAT10, NBAS, NBPF9, NBR1, NCKIPSD, NDOR1, NDRG2, NEB, NECAB2, NECAP2, NEK10, NEK6, NEK9, NFATC4, NFKBIB, NFKBIZ, NHSL1, NIBAN2, NICN1, NID1, NKAP, NKX1-2, NLN, NLRC3, NLRC5, NLRP11, NONO, NOP56, NOSIP, NOTCH2, NOTCH3, NPAS2, NPPC, NR1H4, NR3C1, NR4A1, NR4A3, NRAP, NRROS, NSUN6, NTMT2, NUAK1, NUMA1, NUP205, NUP88, NYNRIN, OBSCN, OGG1, OLFM1, OPA1, OR1L6, OR2AT4, OR2J3, OR5T3, OR8D1, OR8D2, OR8H1, OSBPL1A, OTUD1, P2RX5, P3H2, P4HA2, PAF1, PAPSS1, PARP14, PATE3, PBRM1, PBX4, PCARE, PCDHB15, PCDHB16, PCDHB6, PCDHGA10, PCDHGC5, PCSK7, PDE4DIP, PDHA2, PDIA5, PDLIM7, PDZD2, PEAR1, PEF1, PERM1, PEX11A, PFKL, PGBD2, PGLYRP4, PGRMC2, PHF14, PHF21A, PHKB, PHLDB1, PHTF1, PIGA, PIGK, PIP5K1B, PITPNM2, PIWIL1, PKDREJ, PKN1, PKN2, PKN3, PLA2G4A, PLA2G6, PLCB2, PLCG2, PLCH1, PLCH2, PLEKHG2, PLEKHO1, PLIN5, PLXNB2, PM20D2, PMPCB, PNMA6E, PNN, PNO1, PNP, PNPLA6, PNPLA8, PNPO, PNRC1, POFUT2, POLK, POLQ, POLR1E, POP1, POTEJ, PPARGC1B, PPFIA3, PPM1A, PPP1R12A, PPP1R15B, PPP1R37, PPP1R3G, PPP4R1, PRAMEF22, PRC1, PRDM5, PRG4, PRKACA, PRKCSH, PRKDC, PRMT7, PROCA1, PROSER2, PRPH, PRR36, PRRC2C, PRXL2B, PSMA1, PSMC5, PSMD1, PSMD11, PSMD3, PSMD4, PSPC1, PTCD2, PTGDR2, PTPN13, PTPRF, PURA, PURG, PUS1, PYGB, RAB11FIP5, RAB31, RAB4B, RAB8B, RABL2B, RABL6, RAD51, RAD51B, RALGAPA1, RALGAPB, RANBP9, RARRES1, RASGRF2, RB1, RBBP5, RBKS, RBM33, REPS1, RET, REXO1, RFC1, RFX4, RGL3, RICTOR, RIMS2, RING1, RIPK3, RIPOR1, RNF13, RNF20, RNF213, RNF223, RNF25, RNMT, ROBO4, ROCK1, RPAP2, RPRD2, RPS10, RPS20, RPTOR, RRBP1, RRP1, RTN2, RUNX1, RYR1, RYR2, RYR3, S100A11, SACK1G, SACM1L, SAFB, SATL1, SAXO2, SBSN, SCFD1, SDAD1, SDC1, SDCCAG8, SDHA, SDR9C7, SEC22A, SEC23B, SEC24D, SEC31A, SECISBP2L, SEH1L, SELENOS, SENP3, SEPTIN7, SEPTIN9, SERPINC1, SERPING1, SERPINH1, SESTD1, SETD6, SF3B1, SGCA, SH2D3A, SH3BGRL, SH3BGRL3, SH3D19, SHC1, SHH, SHOX2, SIK2, SKP2, SLC11A1, SLC12A6, SLC17A6, SLC18A3, SLC1A3, SLC2A2, SLC39A12, SLC46A1, SLC47A1, SLC4A2, SLCO2A1, SLCO4C1, SLCO5A1, SLFN13, SMAP2, SMG6, SMG8, SMPDL3A, SMU1, SMYD4, SNIP1, SNRPB, SNRPC, SNRPE, SNX1, SOCS7, SON, SOST, SOWAHA, SP140L, SP6, SPATA6L, SPATS2, SPINK5, SPIRE1, SPOUT1, SPTBN1, SRP14, SRPK2, SRRM1, SRSF6, SRSF9, ST6GALNAC1, STAB1, STAC3, STK3, STK32C, STK33, STPG4, STRADA, STRN, STXBP5L, SUGT1, SUPT6H, SVEP1, SYCE1, SYDE1, SYDE2, SYTL5, TAAR1, TAF5L, TAF6L, TAF8, TAF9, TAF9B, TAGLN, TALDO1, TANC1, TANC2, TARDBP, TASOR2, TBATA, TBC1D15, TBC1D2B, TBC1D30, TBC1D32, TBCC, TBR1, TBX18, TCEA2, TELO2, TENT4B, TESK2, TET1, TEX14, TEX30, TF, TFAP2D, TGM6, TH, THAP12, THAP4, THAP7, THSD7B, TIGD5, TJP1, TKT, TLN2, TMED7, TMEM131L, TMEM135, TMEM43, TMEM79, TMEM94, TMTC1, TMUB1, TNC, TNFRSF10A, TNFRSF11B, TNIK, TNKS, TNNI2, TNS2, TNXB, TOE1, TOLLIP, TOP2A, TOP3A, TOPORS, TPM2, TPMT, TREML4, TRIM37, TRIM39, TRIM58, TRIM59, TRIP12, TRMO, TROAP, TRPV4, TSC1, TSPYL4, TSSK1B, TTC34, TTF2, TTN, TXNDC2, TXNDC8, TYMP, U2SURP, UBAP2, UBE2V2, UBE3A, UBR4, UBXN10, UGGT2, UGT1A10, UGT2B10, UNC13C, UNC5A, UNC79, UNCX, UQCRC1, UQCRFS1, USH1C, USO1, USP10, USP28, USP37, USP38, USP53, UTP4, UTRN, UTY, VBP1, VCAN, VPS36, VWA1, WASF3, WDR41, WFDC9, WNK2, WNK3, WNT7A, XAB2, XDH, XIRP1, XYLT1, YARS1, YLPM1, ZAP70, ZBTB20, ZC3H18, ZC3H3, ZC3H7B, ZC3H8, ZC3HC1, ZCCHC7, ZCCHC8, ZCWPW1, ZDHHC23, ZFP92, ZFYVE28, ZIM3, ZMYM4, ZMYM6, ZNF135, ZNF20, ZNF219, ZNF24, ZNF248, ZNF25, ZNF26, ZNF263, ZNF286A, ZNF324B, ZNF334, ZNF366, ZNF407, ZNF408, ZNF417, ZNF419, ZNF420, ZNF426, ZNF431, ZNF441, ZNF45, ZNF470, ZNF491, ZNF497, ZNF506, ZNF512B, ZNF518A, ZNF530, ZNF546, ZNF582, ZNF646, ZNF665, ZNF704, ZNF713, ZNF782, ZNF785, ZNF830, ZNF836, ZNF862

Column: jci-136-178862-s196.xlsx-DMSO_VS_GSK591-PG_Genes
Genes (1009): AAGAB, AASS, AATF, ABCB11, ABCC1, ABCF3, ABHD18, ABO, ACAA2, ACACA, ACOT8, ACOX2, ACRBP, ACSS1, ACTA2, ACTR5, ADAM17, ADAM7, ADAMTS12, ADAMTS5, ADCK1, ADCY10, ADCY2, ADGRD1, ADGRG2, ADGRL2, ADORA3, ADRA1D, AFF1, AGBL2, AGER, AGK, AGO4, AGTPBP1, AHCTF1, AHNAK2, AHRR, AIRE, AKAP13, AKAP4, ALAS2, ALDH18A1, ALDH7A1, ALG2, ALK, ALMS1, AMIGO1, AMOTL2, ANKDD1A, ANKIB1, ANKMY1, ANKRD11, ANPEP, ANXA11, ANXA2, ANXA5, AOC1, AP2A1, AP3B2, APC2, APLP2, APOLD1, ARC, ARHGAP23, ARHGAP40, ARHGAP6, ARHGEF7, ARID1A, ARID5B, ARPP21, ASB3, ASCC3, ASH1L, ASH2L, ASPM, ATAD3A, ATAD3C, ATG7, ATP13A1, ATP1A3, ATP2B4, ATR, ATRAID, AURKAIP1, AXIN2, B3GALT2, B4GALNT2, B4GALT4, BCL9, BCORL1, BDH1, BMP1, BMP3, BMP8A, BMPR1A, BMX, BRSK1, BTBD9, BTN2A2, BUD13, C12orf42, C12orf56, C15orf40, C16orf89, C17orf75, C2CD3, C2orf72, C4A, C4orf50, C5orf52, C9orf40, CACHD1, CACNA1A, CACNA1B, CACNA1F, CACNA1I, CACNB1, CACNB4, CACNG2, CAGE1, CAPN7, CARD10, CARD6, CARS1, CCDC110, CCDC136, CCDC146, CCDC191, CCDC27, CCDC30, CCDC74A, CCDC93, CCL21, CCL23, CCN4, CCNL2, CCT4, CD84, CDADC1, CDC6, CDKN1C, CDYL, CELF6, CELSR3, CENPC, CENPE, CEP128, CEP350, CFAP100, CFAP161, CFAP263, CFAP47, CFAP52, CFAP65, CFI, CGN, CHAF1B, CHD5, CHD9, CHKB, CHML, CHN1, CHPF, CHRD, CHRNA5, CHST8, CHTF18, CILP, CLIP1, CLK3, CMTM6, CNGA3, CNOT1, CNOT3, CNPY2, CNTN5, COL12A1, COL1A1, COL20A1, COL22A1, COL4A1, COL4A2, COL6A3, COL6A5, COLQ, COPG2, COTL1, COX7A2, CPA3, CPD, CPHXL2, CPLX2, CPSF1, CPT2, CRACD, CRACR2A, CRIP1, CRYBA2, CRYBG2, CRYGA, CSTF3, CUL1, CUTA, CXorf58, CYFIP2, CYP2C18, CYP4F2, CYTH2, CYTH3, DAAM1, DARS2, DCAF12L2, DCHS2, DDI1, DDIAS, DDX18, DDX5, DDX50, DEGS2, DENND4A, DES, DHX37, DHX57, DIAPH2, DIAPH3, DIP2B, DLG3, DLGAP3, DLGAP4, DLL3, DNAH1, DNAH11, DNAH5, DNAH6, DNAH8, DNAJB2, DNAJB9, DNAJC27, DNAL4, DND1, DNMBP, DOCK7, DROSHA, DSC1, DSG2, DSG4, DSP, DUOX1, DUOXA1, DUSP10, DUSP4, DUT, DYNC1H1, DYNC1LI2, DYNC2H1, DYNC2LI1, DYSF, ECPAS, EDARADD, EDNRB, EEA1, EFCAB12, EGFLAM, EHMT1, EIF4E1B, EIF4G3, EIF4H, ELL2, ELP2, EMC2, EMILIN2, EPB41L4B, EPHA1, EPHA4, EPX, ERAP1, ERAP2, ERBIN, ERCC3, ERCC6L, ERG, ERI1, ERICH3, ERICH5, ERLIN1, EWSR1, EXD1, EXOC8, EZR, F13B, FABP4, FABP5, FAM120A, FAM120C, FAM169A, FAM177A1, FAM181B, FAM193A, FAM222A, FAM76A, FANCD2, FANCG, FAT2, FBN3, FBXO34, FBXW11, FCAR, FCHO1, FCHSD1, FERMT2, FGD6, FHAD1, FKBP6, FLNB, FLNC, FMR1, FNBP1L, FNDC1, FNDC10, FRK, FRMPD3, FRRS1, FTHL17, FUNDC2, FZD4, G3BP2, G6PD, GAA, GADD45G, GADL1, GAL3ST3, GARIN5A, GCH1, GEM, GEMIN5, GFM1, GFOD1, GFPT1, GLI3, GLS, GMPS, GNG12, GORAB, GORASP2, GPHB5, GPR156, GPR19, GPRC5B, GPT, GREB1L, GRIK5, GRIN2B, GRIN2C, GRIN2D, GRK7, GRM7, GRN, GRP, GRWD1, GSS, GSTO1, GSTZ1, GTF3C1, HACL2, HAPLN2, HARS1, HDGFL3, HDLBP, HEATR5B, HECW2, HEPACAM, HEXD, HIF1AN, HIPK3, HK1, HLA-DMB, HLA-DPB1, HMCN1, HNRNPA1, HNRNPH1, HNRNPM, HNRNPUL2, HSD17B2, HSP90B1, HSPA12B, HSPD1, HSPG2, HTATIP2, HUWE1, HYDIN, ICAM5, IDH3A, IFI16, IGFL3, IGSF3, IKBKB, IKZF5, IL16, IL1R1, IL1RAPL2, IL20RB, IL21, IMMT, IMPA1, IMPA2, INA, INO80E, INTS13, IPO5, IPPK, IQGAP3, IQSEC2, IRF2BP2, ISL1, ISL2, ISLR2, ISOC1, ITFG2, ITGB4, ITGB8, ITPR2, ITPR3, KANK1, KATNB1, KCNH4, KCNJ16, KCNK16, KCNN2, KCTD20, KCTD3, KIAA0930, KIAA1549, KIAA1671, KIF21A, KIF24, KIF27, KIF5B, KIR2DL4, KLHL22, KLKB1, KPTN, KRT1, KRT18, KRT75, KRTAP13-4, KTN1, L3MBTL4, LAMA2, LAMA3, LAMA5, LAMB2, LAMC1, LARGE1, LASP1, LBH, LCN12, LCOR, LHCGR, LIAS, LINGO3, LIX1L, LMF2, LMNB2, LPAR4, LRP1, LRRC39, LRRC7, LTBP3, LYST, M1AP, MACF1, MADD, MAG, MAGEA1, MAGEE2, MAN2A1, MAN2B1, MAP2K6, MAP3K6, MARK4, MAST4, MBD2, MCL1, MCM2, MCM5, MCM9, MCPH1, MECOM, MED12, METTL8, MFGE8, MFHAS1, MFSD12, MGARP, MGP, MICA, MIDEAS, MLXIPL, MON2, MPP1, MRC2, MRPL1, MRPL2, MRPL48, MRPS18A, MST1, MTCL3, MTERF1, MTR, MTREX, MUSK, MXRA5, MYBPC3, MYC, MYF5, MYH10, MYH15, MYH9, MYO15A, MYO18A, MYO18B, MYOC, MYRFL, MZT2B, NAA16, NAB2, NACA2, NAGS, NARS2, NASP, NAT10, NAV2, NBAS, NBEAL1, NBPF9, NBR1, NCKIPSD, NDOR1, NDRG2, NDRG4, NDUFB8, NDUFS2, NECAB2, NEK6, NEK9, NFKBIZ, NHSL1, NIBAN2, NICN1, NID1, NKAP, NKX1-2, NKX2-5, NLRC5, NLRP11, NONO, NOP56, NOSIP, NOTCH2, NOTCH3, NPPC, NR1H4, NR2E3, NR3C1, NR4A1, NRAP, NSA2, NSMCE1, NSUN6, NTMT2, NUAK1, NUMA1, NUP205, NUP88, NYNRIN, OBSCN, OGG1, OPA1, OR10AC1, OR1L6, OR2J3, OR5T3, OR8D2, OR8H1, OSGEP, P2RX5, P4HA2, PACC1, PAF1, PARP14, PATE3, PBRM1, PCARE, PCDHA7, PCDHB15, PCDHB16, PCDHB6, PCDHGA10, PCSK7, PDE4DIP, PDHA2, PDLIM7, PDZD2, PEAR1, PEF1, PER3, PEX11A, PFKL, PGBD2, PGLYRP4, PHF14, PHKB, PHLDB1, PHOSPHO1, PHTF2, PI4KA, PIGA, PIP5K1B, PIWIL1, PKDREJ, PKN1, PKN2, PLA2G4A, PLCB2, PLCG2, PLCH1, PLCH2, PLEKHG2, PLEKHJ1, PLEKHO1, PLIN2, PLIN5, PLOD1, PLXNB2, PM20D2, PMPCB, PNMA6E, PNN, PNO1, PNPLA6, PNPLA8, PNPO, PNRC1, POFUT2, POLK, POLR1E, POP1, POTEJ, PPARGC1B, PPFIA3, PPM1A, PPP1R12A, PPP1R37, PPP1R3G, PPP3CB, PPP4R1, PRC1, PRG4, PRKAA1, PRKACA, PRKDC, PRMT7, PROCA1, PROSER2, PRPF8, PRPH, PRR36, PRRC2C, PRXL2B, PSAT1, PSMB9, PSMC3IP, PSMD11, PSMD3, PSMD4, PSPC1, PTCD2, PTGFRN, PTGR2, PTPN13, PURA, PURG, PUS1, PYCR2, PYGB, PYGM, RAB11FIP2, RAB11FIP5, RAB31, RAB4B, RAB8B, RABL2B, RAD51, RAD51B, RALGAPA1, RALGAPB, RANBP9, RAP1B, RAPGEF3, RARRES1, RASGRF2, RB1, RBBP5, RBKS, RBM28, RBM33, REPS1, RET, REXO1, RFC1, RFX4, RICTOR, RIN1, RIPOR1, RIT1, RNASEL, RNF112, RNF13, RNF180, RNF20, RNF223, RNF25, RNMT, ROBO4, RP1L1, RPAP2, RPRD2, RPS10, RPTOR, RRBP1, RRP1, RSPH6A, RTN2, RTN4RL2, RUNX1, RYR1, RYR2, RYR3, SACK1G, SACM1L, SAFB, SAFB2, SATL1, SBSN, SCARB2, SCFD1, SCRIB, SDAD1, SDC1, SDCCAG8, SDHA, SDR9C7, SEC22A, SEC23B, SEC24D, SECISBP2L, SEH1L, SENP3, SEPSECS, SEPTIN11, SEPTIN9, SERPINC1, SERPING1, SERPINH1, SESTD1, SF3B1, SH2D3A, SH3BGRL, SH3BGRL3, SH3D19, SHANK1, SHH, SHOX2, SIK2, SKP2, SLC11A1, SLC17A6, SLC1A3, SLC25A43, SLC25A6, SLC30A9, SLC38A2, SLC46A1, SLC47A1, SLC4A2, SLCO4C1, SLCO5A1, SLFN13, SMAP2, SMARCAL1, SMG6, SMPDL3A, SMU1, SNIP1, SNRPB, SNRPC, SNRPE, SNX1, SOCS7, SON, SOST, SOWAHA, SP140L, SP6, SPATA18, SPATA6L, SPATS2, SPINK5, SPIRE1, SPTBN1, SRPK2, SRRM1, SRSF6, SRSF9, ST6GALNAC1, STAB1, STAC3, STAG1, STK3, STK32C, STK33, STPG4, STRADA, STRN, STRN3, STUB1, STXBP5L, SUGT1, SUPT6H, SVEP1, SVIL, SYCE1, SYDE1, SYT16, SYTL5, TAAR1, TAB3, TACR2, TAF15, TAF8, TAGLN, TALDO1, TANC1, TANC2, TASOR2, TBC1D15, TBC1D2B, TBC1D30, TBC1D32, TBCC, TELO2, TESK2, TEX14, TEX30, TF, TGFBRAP1, TH, THAP4, THSD7B, TIGD5, TJP1, TKT, TLN2, TMED7, TMEM131L, TMEM135, TMEM192, TMEM200A, TMEM201, TMEM43, TMEM67, TMEM79, TMEM94, TMUB1, TNFAIP1, TNFRSF10A, TNFRSF11B, TNFRSF25, TNIK, TNKS, TNNI2, TNS2, TNXB, TOE1, TOLLIP, TOP2A, TOP3A, TOPORS, TPM2, TPMT, TRAPPC12, TREML4, TRIM28, TRIM37, TRIM39, TRIM4, TRIM58, TRIM59, TRIM68, TROAP, TRPM5, TRPM7, TSC1, TSPYL4, TSSK1B, TTBK1, TTC34, TTF2, TTN, TXNDC8, TYMP, TYW1B, U2SURP, UBAP2, UBE3A, UBR4, UGGT2, UGT2B10, UHRF1, UNC13A, UNC13C, UNC5A, UNC79, UNCX, UQCRC1, UQCRFS1, USH1C, USO1, USP28, USP37, USP4, USP40, USP53, UTP18, UTP4, UTRN, UTY, VBP1, VCAN, VPS26A, VPS36, VPS37D, VSIG1, VWA1, VWA5B2, WASF3, WDR41, WDR87, WFDC9, WNK3, WNT6, WNT7A, WWC3, XAB2, XDH, XIRP1, YARS1, YLPM1, ZAP70, ZBTB20, ZBTB21, ZC3H18, ZC3H3, ZC3H7B, ZC3H8, ZCCHC7, ZCCHC8, ZCWPW1, ZDHHC23, ZFYVE28, ZIM3, ZMYM4, ZMYM6, ZNF135, ZNF20, ZNF219, ZNF24, ZNF248, ZNF25, ZNF286A, ZNF318, ZNF324B, ZNF326, ZNF334, ZNF366, ZNF407, ZNF408, ZNF410, ZNF416, ZNF419, ZNF420, ZNF426, ZNF431, ZNF441, ZNF45, ZNF491, ZNF497, ZNF506, ZNF512B, ZNF518A, ZNF546, ZNF646, ZNF665, ZNF697, ZNF713, ZNF785, ZNF830, ZNF836, ZNF862
